Source: Rummagene, which extracts columns of genes from supplementary tables. Genes are given as human symbols even where the study used another organism, and not in the table's order.

Genes (19): KAT8 KAT2A GTF3C4 ATF2 KAT2B CREBBP EP300 NCOA1 CLOCK KAT7 HAT1 KAT6A ELP3 NAA60 TAF1 NCOA2 NCOA3 KAT5 KAT6B
Column: v1.xml-Table_1-Unnamed_1

Genes (34): EHMT2 SUV39H1 KMT2A KMT5A NSD1 MECOM SETD7 EZH2 SETD1B EHMT1 SETD3 SMYD2 SETDB2 ASH1L SMYD1 SETD1A SMYD3 SETDB1 KMT2B NSD3 PRDM9 SUV39H2 SETMAR KMT2C PRDM8 PRDM16 PRDM2 PRDM6 KMT2D NSD2 SETD2 KMT5C EZH1 KMT5B
Column: v1.xml-Table_2-Unnamed_1

Paper: PMC6054546
